Paper: PMC7483585
Gene lists read by software from the paper's tables and supplementary files (Rummagene). Names were converted to human gene symbols, whatever the organism studied; row order is not kept.

Column: fnins-14-00863.nxml--GENE
Caption: associated with monogenic obesity, as well as their effect in developing NDgD and NDvD (**Table 1**)  Genes associated with obesity and NDgD or NDvDMonogenicLEPLEPRPOMCCARTNPYMC4RPCSK1SIM1BDNFTrkBPolygenicFTONRXN3NPC1NEGR1MTCH2GNPDA2APOECD38SIRT1TNFαPAI1TREM2SYT4FMR1TET3
Genes (24): SYT4 NEGR1 MC4R LEP CD38 FMR1 SIRT1 BDNF APOE LEPR MTCH2 NRXN3 SERPINE1 NPC1 TREM2 TET3 POMC GNPDA2 SIM1 FTO CARTPT NPY PCSK1 TNF
